Paper: PMC11036061
Source: Rummagene, which extracts columns of genes from supplementary tables. Genes are given as human symbols even where the study used another organism, and not in the table's order.

Column: mmc1.docx-0-Gene_Symbol
Genes (92): ACVRL1, ADGRF5, ADGRL2, ARAP3, ARHGAP31, ARHGEF15, BCL6B, BMPR2, CALCRL, CASKIN2, CAVIN2, CCM2L, CD93, CDH5, CFLAR, CLEC14A, DLC1, DLL4, DOCK4, DOCK6, DOCK9, ECSCR, EMCN, ENG, EPAS1, ESAM, ETS1, FCN3, FGD5, FHOD1, FLT4, GARRE1, GIMAP5, GIMAP6, GIMAP8, GJA4, GPR4, GRK5, HECW2, HEG1, HIGD1B, HYAL2, ICAM2, INMT, LBH, LCA5, LDB2, LIMCH1, LRRC32, MACF1, MYH10, NEDD9, NOD1, NOTCH4, PALM2AKAP2, PCDH12, PEAK1, PECAM1, PRX, PTPRG, PTPRM, RAMP2, RAPGEF5, RBMS2, RBMS3, RGCC, ROBO4, RPS6KA2, S1PR1, SCARF1, SH2D3C, SHE, SLCO2A1, SMAD7, SNX25, SPTBN1, STARD8, STX12, TAMALIN, TBX4, TBX5, TEK, TGFBR2, TIE1, TIMP3, TMEM204, TMEM243, TRPC6, USHBP1, VWF, WWC2, ZNF366
